Source: Rummagene, which extracts columns of genes from supplementary tables. Genes are given as human symbols even where the study used another organism, and not in the table's order.

Genes (46): SPEG, PDE8B, ATN1, ABCA3, DST, DIPK1B, RING1, TMEM132E, USP20, RALGDS, C1QL1, SEC14L2, ID4, FAM167A, SMIM29, FJX1, DCAKD, RTL8C, LRSAM1, FRMPD3, SDR39U1, NLRP1, MED9, PMP2, BAALC, SCARA3, CADPS, ROM1, TCEA2, GAP43, SMG6, BCL6, GALNT15, TPST1, TMOD1, GFAP, ST8SIA1, JAKMIP2, TMEM200C, BBS2, ADD1, HMBOX1, SPOCK2, TCEAL3, NAV2, PRAF2
Column: ijms-26-04419.nxml-Table_1-Gene_Symbol

Paper: PMC12073092
